Paper: PMC4385863
Gene lists read by software from the paper's tables and supplementary files (Rummagene). Names were converted to human gene symbols, whatever the organism studied; row order is not kept.

Column: oncotarget-06-2451.nxml--Gene_name
Caption: analysis revealed that let-7a treatment induced antioxidant response genes in parallel with ROS (Table **2**)  Expression of antioxidant response genes upon let-7a transfectionMT1XMT2AMT1GMT1ASOD2TXNRD1GSTM3CTHHMOX1FTH1
Genes (10): GSTM3 MT1X MT1G TXNRD1 HMOX1 SOD2 MT1A MT2A CTH FTH1
